Paper: PMC11150704
Source: Rummagene, which extracts columns of genes from supplementary tables. Genes are given as human symbols even where the study used another organism, and not in the table's order.

Column: Table_2.xlsx-Table_S2-gene
Genes (28): ALOX12B, ATRX, AURKB, CALR, CCND3, CCNE1, CDKN2A, FLCN, FUBP1, GID4, IGF1R, KDR, KIT, MAP2K4, MCL1, MUC16, MYC, NCOR1, PDGFRA, PREX2, RAD21, RB1, SMARCA4, TFEB, TP53, TSPAN31, VEGFA, XPO5
